Paper: PMC10034127 (part 18 of 19)
Gene lists read by software from the paper's tables and supplementary files (Rummagene). Names were converted to human gene symbols, whatever the organism studied; row order is not kept.

Column: mmc8.xlsx-Sheet1-Unnamed_50
Genes (1062): A1BG, A4GALT, AASDH, ABCA13, ABCA9, ABCB5, ABCC9, ABCF2-H2BK1, ABTB3, ACAD10, ACAD9, ACER1, ACOT13, ACOT9, ACOX3, ACOXL, ACP2, ACSF3, ACYP2, ADA2, ADAMTS17, ADAMTS4, ADAMTS9, ADAMTSL1, ADCY10, ADD3, ADORA2A, ADSL, ADSS1, AFMID, AGA, AGO3, AGXT, AHRR, AHSG, AIFM2, AKR7L, ALDH3B2, ALG5, ALKBH4, ANAPC7, ANG, ANKRD18A, ANKS4B, ANO7, AP1M1, AP3M2, AP3S1, APOBEC3C, APOBR, APOH, APOL5, AQP4, ARGFX, ARHGAP1, ARHGAP17, ARHGDIB, ARHGEF10, ARMC7, ARMS2, ARPC1A, ARRDC5, ARSL, ART3, ASB13, ASB4, ASB6, ASB8, ASPA, ASS1, ASXL1, ATG16L2, ATG4A, ATG7, ATOH8, ATP5F1A, ATP5MG, ATP6V0B, ATP6V0D2, ATP6V1G2, ATP9A, AVPR1B, AZGP1, B4GALNT3, B4GALT1, BARX2, BATF, BATF2, BCAM, BCAN, BCAS4, BCL11B, BCL7B, BEAN1, BEND5, BEX1, BICD2, BMP7, BRF2, BRINP1, BRK1, C10orf105, C11orf21, C12orf75, C17orf75, C19orf84, C1orf115, C1orf198, C1orf210, C20orf202, C20orf96, C2CD2, C2CD3, C2CD4A, C6orf47, C8orf34, C9orf50, CA13, CACNA1C, CACNA1H, CACNG4, CAMKK1, CAMKMT, CAP1, CAPG, CAPN13, CAPZB, CATSPERG, CAVIN2, CBR1, CCDC116, CCDC169-SOHLH2, CCDC170, CCDC190, CCDC92, CCKBR, CCL1, CCL11, CCL24, CCNO, CCR8, CCS, CD101, CD1C, CD300LB, CD33, CD37, CD3D, CD3G, CD53, CD96, CDC25B, CDH5, CDIPT, CDK14, CDK9, CDX2, CEACAM7, CELF3, CENPA, CENPM, CERS5, CES4A, CFAP43, CFD, CFLAR, CGAS, CHCHD5, CHRDL1, CIMIP6, CKLF-CMTM1, CKS1B, CLCNKA, CLCNKB, CLEC19A, CLEC2B, CLEC4C, CLIP3, CLRN1, CLVS1, CMTM1, CNDP1, CNR2, CNTF, CNTNAP3, COL20A1, COL28A1, COL3A1, COL5A1, COMMD9, COMT, COMTD1, COPS7A, COQ2, CORO7, COX4I1, COX6B2, COX6C, COXFA4, CPS1, CPSF7, CRADD, CRIPTO, CRK, CSDC2, CSF3, CSMD1, CSNK1A1L, CST5, CST6, CT55, CTCFL, CTDSPL, CTLA4, CTSB, CTU1, CUX2, CWF19L1, CXCL12, CXCL17, CYB5R4, CYP2B6, CYP2C18, CYP2C9, CYP2S1, CYP4F12, CYSLTR1, DAND5, DCAF15, DCAF4, DCAKD, DCANP1, DCDC2B, DCLK3, DCSTAMP, DCTD, DDX25, DEDD2, DEFB118, DEPP1, DFFA, DGCR6, DGCR6L, DHRSX, DHX30, DHX37, DIP2C, DISC1, DLK1, DMAC1, DMKN, DMP1, DNAH9, DNAJA4, DNAJC28, DNASE1L3, DPM2, DPYSL3, DTX4, DUSP1, DUSP26, DYNC2I1, EBI3, ECD, ECE1, EEF1AKMT1, EEF1AKMT4-ECE2, EFNA5, EGLN3, EHHADH, EIF2B1, EIF2S3, ELAC1, ELAPOR1, ELFN2, ELOF1, EMG1, EMILIN2, ENPP3, EOLA1, EPDR1, EPHA4, EPHB4, EPO, ERGIC1, ERICH1, ERICH3, ERN2, ETFA, EVX1, EYA1, F11, F13A1, F2RL3, F8, FAHD1, FAM117A, FAM13A, FAM153A, FAM163A, FAM171A2, FAM174B, FAM174C, FAM180A, FAM43B, FAM9A, FAM9B, FAM9C, FBF1, FBLN5, FBXO41, FBXO6, FCAR, FCRL2, FGB, FGF1, FGF14, FGG, FHIP2B, FHOD3, FIG4, FKBP1B, FKBP1C, FOLR2, FOXB1, FOXI2, FOXP3, FRMD5, FSD1, FSHR, FUT2, FUT5, FXYD2, FXYD5, FXYD6-FXYD2, G6PC1, GABRB3, GAGE1, GALM, GALNTL5, GALR2, GAREM2, GAS7, GATA4, GATB, GATD3, GBA1, GBP2, GCSAML, GDF7, GDNF, GDPD4, GET4, GLT1D1, GNA12, GNA15, GNB5, GNGT2, GP2, GP5, GPER1, GPHA2, GPR62, GPR83, GPRIN1, GPX6, GSDMA, GSTZ1, GTF2B, GTF2E1, GTPBP3, H1-7, H2AP, HABP4, HAPLN4, HAUS6, HEATR1, HECTD4, HEPACAM2, HGD, HHIPL1, HIKESHI, HINT1, HLA-DOA, HLA-DPA1, HLA-DQB1, HMSD, HNMT, HOGA1, HRG, HRNR, HS1BP3, HSD3B7, HSFY1, HSFY2, HVCN1, IDH3A, IER3, IFIH1, IFNAR2, IFT22, IFT57, IGDCC3, IGF2, IGFBP1, IGFBPL1, IKBKB, IL17D, IL1R1, IL22RA1, IL31RA, ILK, ING1, INKA2, INMT, INO80C, INPP5E, INSYN2A, IPCEF1, IPO13, IRAK1BP1, ISM2, ISOC2, ITFG2, ITGAD, ITGAX, ITGBL1, ITPRID1, IZUMO4, JPH2, KAZN, KCNA2, KCNE1, KCNH6, KCNJ3, KCNJ9, KCNK6, KDELR2, KDM3B, KIAA1614, KIF13B, KLB, KLHDC8A, KLHL26, KLHL27, KLK11, KNOP1, KNSTRN, KRABD2, KRT35, KRT82, KRTAP2-4, KRTAP24-1, KRTAP6-1, KRTAP6-3, KRTAP9-6, KXD1, KYNU, L3MBTL1, L3MBTL2, LAMC2, LAMTOR1, LAT2, LCE3D, LDHAL6A, LDHC, LDHD, LDLRAD2, LECT2, LEFTY1, LHPP, LIAT1, LILRA2, LIPH, LMF1, LNX1, LRCH1, LRP2, LRRC10, LRRC32, LRRC63, LRRD1, LRRTM2, LVRN, LY9, LYPD1, LYPD3, LYRM4, LYRM9, LYSMD4, MAGEC1, MAN1C1, MAP2K4, MAP4, MAP4K2, MAP7D3, MAPK13, MAPK3, MAPKAP1, MARCHF3, MB, MBD3L2, MBD3L3, MBD3L4, MBD3L5, MCEMP1, MCF2L2, MDFI, MDK, MED20, MED21, MEPE, METTL27, METTL2A, METTL2B, MFAP4, MICB, MIGA2, MIMS1, MIMS2, MLXIPL, MMAB, MMP3, MOB2, MOG, MPI, MPL, MRPL12, MRPL28, MRPL49, MRPS17, MRPS18C, MRPS2, MRPS26, MRPS27, MS4A10, MS4A15, MS4A3, MSANTD1, MT1A, MTFMT, MTFR1L, MUC7, MUL1, MVB12B, MXRA5, MYCBP2, MYO1G, MYO9B, MYZAP, N4BP3, NAA60, NAIF1, NANP, NAP1L1, NAPA, NCAN, NCKAP1L, NDUFC1, NEK4, NETO1, NFIB, NGRN, NHLRC1, NIPAL3, NKAPD1, NKAPL, NKX3-1, NKX6-1, NLN, NLRP1, NLRP10, NLRP12, NMNAT2, NOCT, NOM1, NOMO1, NOMO3, NOP9, NOS3, NOSTRIN, NOTCH4, NOTO, NOX1, NPHS2, NPL, NPR1, NPRL3, NR1H3, NR2F2, NR5A2, NRL, NRP1, NRP2, NRSN1, NSFL1C, NSMCE1, NTRK3, NUDT12, NUP133, NUP42, NUP93, NUP98, NUPR2, NUSAP1, NXPE1, NXPH2, NYX, OAF, OPN4, OR51E2, OR52E8, OR5H14, OST4, OTUB1, OXER1, P2RY1, PABIR3, PADI3, PAGE4, PAGR1, PAM16, PANK2, PAQR9, PARP12, PARVB, PARVG, PATE1, PATZ1, PAX4, PCCB, PCDHA13, PCDHA4, PCDHA5, PCED1A, PCNP, PCYT1A, PDCD5, PDCD6, PDE8B, PDIA6, PDXP, PDZD2, PENK, PEX12, PEX19, PEX7, PFKL, PGAM4, PGAM5, PGAP3, PGBD4, PGM5, PHACTR1, PHETA2, PHKA2, PHLPP2, PIERCE1, PIGH, PIGR, PIGT, PIM2, PLA2G2D, PLA2G2E, PLA2G3, PLA2R1, PLAC8, PLEKHA8, PLEKHB2, PLEKHG3, PLEKHM1, PLEKHO2, PLET1, PLIN1, PLPBP, PLVAP, PLXDC1, PML, PMM1, PNPO, PODN, POGLUT1, POLDIP3, PON1, POU2AF1, POU2F2, PPID, PPP1CC, PPP1R14A, PPP1R17, PPP2R2C, PPT1, PRCD, PRDM7, PRKN, PRKRIP1, PROC, PROK1, PRR15, PRRT2, PRSS50, PRY, PRY2, PSMB6, PSMC4, PTGER4, PTPRCAP, PUF60, PWP1, PWP2, PWWP2A, PYCARD, PYCR2, PYGM, QDPR, QNG1, QRFPR, R3HCC1, RAB11FIP3, RAB38, RAD21L1, RAD9A, RAE1, RANBP3, RASGEF1A, RASGEF1C, RASGRF1, RASGRP4, RASSF4, RBM4, RC3H1, RCN3, RECQL5, REXO4, RFTN1, RFX4, RFX6, RGS7, RGS8, RGS9BP, RHOH, RHOXF2, RHOXF2B, RNF166, RNF168, RNF175, RNF213, RNF32, ROBO4, RPL15, RPL24, RPL27A, RPL41, RPS27L, RPS28, RRBP1, RTL8C, RXFP2, RXFP3, SAR1A, SATL1, SAXO2, SBSN, SCD5, SCFD2, SCUBE1, SDHAF2, SDR9C7, SEC11A, SEMA5B, SERF1A, SERF1B, SERPINA1, SERPIND1, SERTAD4, SFRP1, SGSH, SH2B3, SH2D5, SHOX, SHROOM1, SIAH3, SIK3, SIRT5, SIX3, SIX5, SIX6, SLC10A4, SLC10A7, SLC12A3, SLC12A6, SLC13A5, SLC17A4, SLC19A3, SLC1A2, SLC22A13, SLC22A17, SLC22A23, SLC24A4, SLC25A11, SLC25A29, SLC25A41, SLC26A9, SLC27A1, SLC29A3, SLC2A14, SLC2A3, SLC2A4, SLC35D4, SLC38A10, SLC38A7, SLC39A13, SLC39A2, SLC39A3, SLC39A8, SLC41A1, SLC4A5, SLC5A10, SLC5A5, SLC5A9, SLC60A2, SLC9A1, SLC9A9, SLCO1C1, SLCO2A1, SLCO3A1, SLCO4A1, SLN, SMCO1, SMCO2, SMG7, SNAI1, SNAI3, SNIP1, SNORC, SNX20, SNX5, SOHLH2, SORBS1, SORCS3, SOX12, SOX18, SP140L, SP6, SPACA9, SPATA12, SPATA2L, SPATA3, SPEM1, SPIB, SPINDOC, SPN, SPRR2A, SPRR2D, SPRR2E, SPRYD4, SPSB4, SPTBN1, SPTBN4, SRA1, SRF, SRL, SRM, ST7, STAMBPL1, STARD3, STARD9, STAT1, STAU2, STIM1, STRADA, STX1B, STXBP1, SUMO3, SVEP1, SYNGR1, SYNPO2L, SYT15, SYT17, SYT4, TAC4, TADA3, TAF11, TAF8, TAL1, TAS1R3, TBC1D26, TBCC, TCAIM, TCEA3, TCEAL7, TCFL5, TCIRG1, TDP2, TEF, TERF2, TEX19, TFCP2, TGFBRAP1, TGM4, THAP8, THOC3, TIFAB, TIMM10, TIPE3, TKTL1, TKTL2, TLR3, TLX2, TM4SF5, TM6SF2, TMBIM1, TMBIM4, TMCO5A, TMEM101, TMEM106C, TMEM119, TMEM132C, TMEM132E, TMEM145, TMEM151B, TMEM178A, TMEM212, TMEM213, TMEM252, TMEM253, TMEM254, TMEM35B, TMEM53, TMEM94, TMIGD1, TMPRSS13, TMPRSS15, TNF, TNFAIP2, TOR2A, TP63, TPM1, TPRG1L, TRAK1, TRAT1, TREM1, TREML2, TRIM29, TRIM45, TRIM46, TRIM49, TRIM49C, TRIM71, TRMT61A, TRNP1, TRNT1, TSFM, TSPAN31, TTBK1, TTC3, TTC31, TTF1, TTN, TXN2, TXNL4B, TYW1, UBA52, UBE2D4, UBE2G1, UBE2QL1, UBE3C, UBE4B, UBR2, UBR4, UCK2, UGT2B4, UPB1, UPK1A, UPK3A, UPP2, URB2, UROS, USP33, UTP20, UTY, VDR, VEGFD, VENTX, VIPR1, VMA22, VMAC, VPS13B, VPS9D1, VSTM2L, VWA3B, VWA5A, VWC2L, WDR37, WDR59, WLS, WNT9B, WTIP, WWP2, XIRP1, XIRP2, XKR7, XKRX, XPNPEP2, YBX1, YPEL3, ZBTB3, ZC2HC1C, ZDHHC19, ZDHHC23, ZFP14, ZFP36, ZFP41, ZFR2, ZG16, ZIC4, ZIK1, ZMYND19, ZNF136, ZNF138, ZNF143, ZNF19, ZNF215, ZNF226, ZNF250, ZNF254, ZNF280C, ZNF283, ZNF319, ZNF334, ZNF33A, ZNF347, ZNF410, ZNF430, ZNF436, ZNF468, ZNF485, ZNF493, ZNF549, ZNF559-ZNF177, ZNF563, ZNF565, ZNF57, ZNF576, ZNF599, ZNF66, ZNF676, ZNF724, ZNF728, ZNF746, ZNF765, ZNF771, ZNF783, ZNF784, ZNF793, ZNF816-ZNF321P, ZNF835, ZNF875, ZNF879, ZNF880, ZNF91, ZSCAN32

Column: mmc8.xlsx-Sheet1-Unnamed_53
Genes (1099): ABCC1, ABCC10, ABHD11, ABHD14A-ACY1, ABHD17B, ABLIM2, ABLIM3, ACBD6, ACO2, ACP7, ACSL4, ACSM5, ACSM6, ACVRL1, ACY1, ADAMTS14, ADAMTSL1, ADCK2, ADD1, ADD2, ADGB, ADGRD2, ADPRS, ADRB1, AGBL4, AIF1L, AIPL1, AIRE, AK9, AKAP13, AKAP6, AKNAD1, AKR1B1, AMPD2, AMT, ANAPC11, ANGEL1, ANK1, ANKMY1, ANKRD53, ANKS1B, ANO1, ANO10, ANTXR1, AP1M2, AP5B1, APCDD1, APCDD1L, APLNR, APOA1, APOL1, AQP1, AQP2, AQP6, AQP8, AQP9, ARAP1, ARC, ARF5, ARHGAP22, ARHGAP40, ARHGAP45, ARHGEF16, ARHGEF17, ARHGEF9, ARL17A, ARL17B, ARL6IP4, ARPC4-TTLL3, ARSD, ARX, ASB16, ASB4, ASCL5, ASIC1, ASIP, ATAD3B, ATAD3C, ATCAY, ATG4B, ATMIN, ATP10A, ATP5PO, ATPAF2, BAALC, BAHD1, BCAS3, BCR, BDKRB1, BEST3, BMP1, BMP10, BRF1, BSN, BSPRY, BST1, BTG4, BTNL3, BTNL8, BZW2, C14orf180, C14orf93, C16orf46, C16orf86, C16orf89, C19orf25, C19orf47, C1QA, C1QL2, C1QTNF8, C2orf72, C3orf18, C5AR2, C8A, C8orf58, CA4, CA7, CACNA2D2, CACNG1, CACNG2, CACTIN, CALML3, CALR, CAMK1G, CAMKK1, CAMKK2, CAPN3, CAPNS1, CASP9, CASTOR1, CASZ1, CATSPER2, CBARP, CBLN1, CBLN3, CBY3, CCDC167, CCDC69, CCDC86, CCDC87, CCKBR, CCL19, CCM2L, CCNI2, CCR9, CD22, CD300LF, CD34, CD4, CD40, CD5, CD79A, CD8B, CD99L2, CDC37, CDC50B, CDC6, CDCP1, CDH19, CDH3, CDK8, CDKN2A, CDR2L, CEACAM21, CEACAM5, CELF5, CELSR1, CELSR3, CEP152, CERS3, CFAP184, CFAP298, CFAP97D1, CGREF1, CHAD, CHCHD2, CHCHD6, CHD5, CHI3L2, CHMP6, CHRM1, CHRNA2, CHRNA4, CHRNA6, CHRNB4, CHST9, CHURC1, CITED4, CLDN5, CLDN6, CLEC17A, CLEC2L, CLEC4E, CLNS1A, CLXN, CLYBL, CMKLR1, CNGA2, CNIH2, CNOT4, CNTN2, COL11A2, COL26A1, COMMD5, COQ8B, CPED1, CPNE2, CPTP, CRACDL, CRADD, CRB1, CRB2, CREB3L2, CREB3L3, CREB3L4, CRHR1, CRIP2, CRMP1, CRP, CRTAP, CSF1, CSF2RB, CSGALNACT1, CSKMT, CSNK1D, CSNK1E, CSPG4, CST9, CTNS, CTSH, CWC15, CX3CL1, CXCL10, CXCR1, CYP11B2, CYP27B1, CYP2W1, CYP3A5, CYP46A1, CYP4F22, CYREN, DACT2, DACT3, DAGLA, DAGLB, DAZAP2, DBH, DCTN3, DDC, DDX1, DEDD, DEDD2, DENND10, DENND2A, DERL2, DERL3, DGKZ, DGLUCY, DIO1, DIPK2B, DIRAS1, DISC1, DLEU7, DLX4, DMTN, DMXL1, DNAAF11, DNAAF19, DNAAF8, DNAJB5, DNAJC14, DOK7, DPM2, DPYSL4, DPYSL5, DRC8, DRG1, DUOX1, DUOX2, DUSP7, DYNLRB1, EBF4, EHMT1, EIF2B1, EIF2B2, EIF3B, ELL, ELMO2, ELMOD3, EMID1, EMX1, ENGASE, ENPP4, ENPP6, ENTPD5, ENTPD8, ENTREP2, EPB41L3, EPCAM, EPHA6, EPHX4, EPN2, EPOR, EPPIN, EPS15L1, ERBB3, ERCC4, ERMN, ESPNL, ESRRA, EXOC6B, EXOC7, F7, F8A2, FAAH, FADS1, FAM151A, FAM163B, FAM167A, FAM20B, FAM219A, FAM78A, FAM81A, FAM86B1, FATE1, FBXL17, FBXO36, FBXW9, FCAMR, FCAR, FCGR2A, FES, FFAR4, FKBP4, FKBP6, FLT4, FLYWCH2, FMC1-LUC7L2, FMNL3, FNBP1L, FNDC5, FPGT-TNNI3K, FUT6, FXYD2, FXYD6, FZD2, GABBR2, GABRP, GALNT7, GARIN6, GATA2, GBA2, GBX2, GCH1, GDAP1L1, GGACT, GGT7, GGTLC2, GIMAP8, GIT2, GJA4, GJB3, GJD3, GLI4, GNA11, GNG7, GNPNAT1, GOLGA8M, GORASP1, GPATCH2L, GPC5, GPR132, GPR151, GPR156, GPR37L1, GPR55, GPR61, GPR88, GPS1, GPSM1, GPX1, GRAMD4, GRAP, GRAPL, GRB2, GRHPR, GRIA1, GRK1, GRK5, GRK6, GRM2, GRTP1, GSC2, GSTM5, GSX1, GTSF1, GUCA2B, HAPLN3, HARS1, HBEGF, HCAR2, HCAR3, HCLS1, HELZ2, HEMK1, HEMK2, HEPACAM, HGF, HHLA1, HIC1, HIGD1A, HIVEP3, HLA-DRA, HLA-DRB5, HM13, HMGA1, HOXB1, HOXB3, HOXC10, HOXD1, HOXD12, HP, HPCA, HRH2, HRH3, HS3ST5, HSD11B1L, HSPA12A, HSPB6, HSPB8, HTR3E, HTR4, HTR6, ICAM4, IDH3A, IDH3B, IER3IP1, IFITM10, IGLON5, IGSF23, IL12B, IL1R1, IL5RA, INAFM1, INAVA, INHBC, INPP5K, IQSEC2, IRAK3, IRF4, IRX6, ISG20, ISOC1, ISX, ISYNA1, ITIH4, JAM2, JPH2, KARS1, KAZALD1, KCNAB2, KCNC1, KCNC4, KCND1, KCNE5, KCNG4, KCNH4, KCNJ15, KCNK3, KCNK9, KCNQ1, KCNQ2, KEL, KIAA1549L, KIAA1755, KIF19, KISS1, KL, KLF1, KPNA6, KRT32, KRT38, KRT85, KRT9, KRTAP10-1, KRTAP4-7, KRTAP5-7, KTI12, KY, LAMC3, LAS1L, LCE2B, LCE2D, LDLRAD1, LEF1, LEMD1, LEP, LGALS3BP, LGALS9, LGALS9B, LGALS9C, LHFPL4, LIN28A, LIPT2, LLGL2, LMOD2, LMTK1, LMX1B, LOXL2, LPAR5, LRFN3, LRRC15, LRRC46, LRRC4B, LRRC4C, LRRC56, LRRC75A, LY6D, LY6E, LYPD5, LZTS2, MAD1L1, MAK, MALL, MANEAL, MAP2K5, MAP3K19, MAP3K3, MAP6, MAPDA, MAPK10, MAPK13, MAPK8IP3, MAPKAPK3, MAPRE3, MARCHF4, MARK2, MASP1, MATN4, MBD2, MBLAC1, MCCC2, MCEE, MCF2L, MCM3AP, MCRS1, MDH2, MED15, MED24, MEIS3, MEOX2, MEX3B, MGST1, MIF4GD, MLANA, MMP2, MOB3A, MOBP, MOGAT3, MPEG1, MPP1, MRAS, MRPL4, MRPL49, MRPS18A, MS4A8, MSR1, MTG2, MTNAP1, MTOR, MUC12, MYADML2, MYBBP1A, MYBPH, MYH15, MYL10, MYO1H, MYOM3, MYRF, MYRFL, NANOS1, NAT14, NAV2, NCAPH2, NCBP2, NDE1, NDOR1, NDST2, NDST4, NDUFA10, NDUFAB1, NDUFAF3, NECAB2, NECAB3, NEURL1, NFRKB, NGB, NHEJ1, NIPA2, NISCH, NKX6-2, NLE1, NMRAL1, NOD1, NOD2, NOL12, NOL4L, NPAS1, NPW, NRN1, NSD1, NSD2, NT5M, NTMT1, NTNG2, NTRK2, NUDT16L1, NUTM2A, NUTM2B, NUTM2E, NUTM2G, NXPE4, NXPH3, OASL, OCEL1, ODAD1, OGA, OR2AT4, OR2D2, OR5B12, OR7D2, OSBPL7, OSCAR, OSGEPL1, OSM, OTOF, OTUB2, OTUD5, OTUD7A, OTX2, OXLD1, P2RX5, P2RX6, P2RX7, PACC1, PACS2, PALD1, PALM, PANK4, PANX2, PASD1, PAX1, PCARE, PCBP4, PCSK7, PDAP1, PDE1B, PDE6A, PDGFRB, PDXK, PDZD4, PDZK1IP1, PEAK3, PEG10, PELI3, PER2, PFDN5, PFN2, PGAP4, PGAP6, PGBD5, PGD, PHACTR4, PHC2, PHF12, PHF21B, PHPT1, PHYHD1, PI4K2A, PI4KB, PIEZO2, PIGG, PIH1D1, PIRT, PITX3, PIWIL1, PKD1L2, PLA2G2F, PLA2G4C, PLA2G5, PLA2G7, PLCB2, PLCD4, PLD4, PLEKHS1, PLOD1, PLPP7, PLXNA1, PLXNA4, PMP2, PNMT, POC1A, POLD4, POLR2J3, POM121L2, POMGNT1, POP4, POTEI, PPARD, PPARGC1B, PPCDC, PPFIA3, PPIL6, PPM1F, PPME1, PPP1R27, PPP4R1, PPP5C, PRC1, PRCD, PRELID2, PRELP, PRKD2, PRMT8, PRND, PROP1, PRR20A, PRR20B, PRR20C, PRR20D, PRR20E, PRR23D1, PRR23D2, PRR9, PSENEN, PSG1, PSG5, PSMB11, PSME3IP1, PSMF1, PSMG4, PSORS1C2, PTAFR, PTCH2, PTGDR2, PTGIS, PTK7, PTPN20, PTPN7, PTPRM, PTPRO, PYHIN1, QDPR, QSOX1, QTRT2, RAB10, RAB31, RAB37, RAD51B, RADIL, RAET1E, RALY, RAPGEF5, RASAL1, RASL12, RBFOX3, RBM33, RECQL5, REM2, REXO1, RFX1, RGMA, RGPD2, RGS11, RGS12, RHBDL3, RHNO1, RHO, RIPK1, RMDN3, RNASE9, RNF10, RNF135, RNF17, RNF181, RNF208, RNF212, RNF212B, RNF222, RNF223, RPH3AL, RPL14, RPL28, RPP25L, RPS16, RPS17, RPS19BP1, RPS6KA1, RS1, RSPH9, RTN2, RUBCNL, RUNDC3A, S100A1, S100A7A, S100B, S100P, S1PR4, SAMD7, SARDH, SARS2, SASH3, SATB2, SCAMP2, SCARA5, SCARB1, SCN1B, SCN8A, SCRT2, SCUBE1, SCYL3, SDR42E1, SEC16A, SELP, SELPLG, SEMA7A, SEPTIN12, SEPTIN6, SERPINA5, SERPINE1, SEZ6, SF1, SF3A3, SFRP5, SGK1, SGK2, SGSM2, SGTA, SHISA4, SHROOM3, SIM2, SIPA1, SIRPB2, SLAMF1, SLC12A7, SLC17A3, SLC17A4, SLC1A7, SLC22A11, SLC22A12, SLC25A47, SLC25A48, SLC28A1, SLC2A5, SLC34A2, SLC35A5, SLC35D2, SLC38A11, SLC39A11, SLC39A3, SLC44A1, SLC45A4, SLC52A1, SLC66A1, SLC6A11, SLC6A3, SLC8A2, SLC8B1, SLC9A8, SLC9B2, SLCO1A2, SLX9, SMCO3, SMG5, SMIM11, SMIM2, SMR3B, SMUG1, SNF8, SNX33, SOHLH1, SORCS1, SOST, SOWAHD, SOX10, SP1, SP140L, SP2, SP5, SP7, SPATA2, SPATA31H1, SPEM2, SPINT4, SPMIP5, SPMIP8, SPNS1, SPNS2, SPOCK2, SPOUT1, SPRR2F, SPTBN1, SRC, SSH1, SSR1, SSR2, SSTR2, SSX3, ST3GAL6, ST6GALNAC6, ST7, STAC3, STK11IP, STK4, STMN4, STPG1, STRADB, SUSD3, SV2A, SYCN, SYDE1, SYNDIG1L, SYNGAP1, SYNGR1, SYNGR3, SYP, SYT12, SYT3, SYT9, TAB1, TAF5, TAF5L, TAOK1, TAPBP, TARS2, TAT, TBATA, TBC1D10B, TBC1D10C, TBC1D13, TBC1D2, TBX6, TCEAL4, TCF21, TCF3, TDP1, TDRD10, TEX264, TFR2, TGOLN2, THNSL2, TIMM17A, TIPE2, TK2, TLCD3B, TLE5, TLL2, TM2D3, TM4SF18, TMBIM6, TMED1, TMEM138, TMEM14B, TMEM150A, TMEM179, TMEM184A, TMEM222, TMEM229B, TMEM250, TMEM255B, TMEM273, TMEM37, TMEM59L, TMEM63A, TMEM79, TMEM86A, TMEM9, TMEM92, TMIGD3, TMPRSS11D, TMPRSS6, TMTC2, TNFRSF1B, TOR4A, TPBGL, TPD52L3, TRAF4, TRAF7, TRAPPC14, TRAPPC2L, TRARG1, TRH, TRIM11, TRIM22, TRIM40, TRIM41, TRIM47, TRIM62, TRIM9, TRPM2, TRPM6, TRPS1, TRPV2, TSPAN11, TSPAN16, TSPOAP1, TTC14, TTC33, TTC7A, TTK, TTLL2, TTLL3, TTLL9, TUBA3D, TUBGCP2, TUBGCP6, TUFM, TUSC2, TXLNB, TYK2, UBAC2, UBALD1, UBE2G2, UBE2R2, UBL4B, UBL7, UBQLNL, UBR4, UCMA, UNC13A, UNC13D, UNC5C, UNC5CL, UNC93B1, UQCRB, USPL1, VAMP2, VAX1, VEPH1, VGLL3, VILL, VIPR2, VNN2, VPS26A, VPS33B, VPS45, VPS53, VSIG4, VSIR, VSTM4, VSX2, VTI1A, VTI1B, WDR88, WFDC6, WNT10B, WSCD1, WWOX, WWP1, YPEL3, YPEL4, ZBP1, ZBTB46, ZC3H7B, ZC4H2, ZDHHC7, ZFP41, ZFYVE1, ZFYVE26, ZFYVE27, ZIM2, ZMAT2, ZNF132, ZNF169, ZNF227, ZNF23, ZNF286A, ZNF318, ZNF33A, ZNF33B, ZNF416, ZNF446, ZNF469, ZNF517, ZNF530, ZNF544, ZNF559, ZNF646, ZNF649, ZNF654, ZNF655, ZNF675, ZNF707, ZNF862, ZNFX1, ZPBP2, ZPLD1, ZSCAN1, ZSWIM1

Column: mmc8.xlsx-Sheet1-Unnamed_54
Genes (1104): ABCC1, ABCC10, ABHD11, ABHD14A-ACY1, ABHD17B, ABLIM2, ABLIM3, ACBD6, ACO2, ACP7, ACSL4, ACSM5, ACSM6, ACVRL1, ACY1, ADAMTS14, ADAMTSL1, ADCK2, ADD1, ADD2, ADGB, ADGRD2, ADPRS, ADRB1, AGBL4, AIF1L, AIPL1, AIRE, AK9, AKAP13, AKAP6, AKNAD1, AKR1B1, AMPD2, AMT, ANAPC11, ANGEL1, ANK1, ANKMY1, ANKRD53, ANKS1B, ANO1, ANO10, ANTXR1, AP1M2, AP5B1, APCDD1, APCDD1L, APLNR, APOA1, APOL1, AQP1, AQP2, AQP6, AQP8, AQP9, ARAP1, ARC, ARF5, ARHGAP22, ARHGAP40, ARHGAP45, ARHGEF16, ARHGEF17, ARHGEF9, ARL17A, ARL17B, ARL6IP4, ARPC4-TTLL3, ARSD, ARX, ASB16, ASB4, ASCL5, ASIC1, ASIP, ATAD3B, ATAD3C, ATCAY, ATG4B, ATMIN, ATP10A, ATP5PO, ATPAF2, BAALC, BAHD1, BCAS3, BCR, BDKRB1, BEST3, BMP1, BMP10, BRF1, BSN, BSPRY, BST1, BTG4, BTNL3, BTNL8, BZW2, C14orf180, C14orf93, C16orf46, C16orf86, C16orf89, C19orf25, C19orf47, C1QA, C1QL2, C1QTNF8, C2orf72, C3orf18, C5AR2, C8A, C8orf58, CA4, CA7, CACNA2D2, CACNG1, CACNG2, CACTIN, CALML3, CALR, CAMK1G, CAMKK1, CAMKK2, CAPN3, CAPNS1, CASP9, CASTOR1, CASZ1, CATSPER2, CBARP, CBLN1, CBLN3, CBY3, CCDC167, CCDC69, CCDC86, CCDC87, CCKBR, CCL19, CCM2L, CCNI2, CCR9, CD22, CD300LF, CD34, CD4, CD40, CD5, CD79A, CD8B, CD99L2, CDC37, CDC50B, CDC6, CDCP1, CDH19, CDH3, CDK8, CDKN2A, CDR2L, CEACAM21, CEACAM5, CELF5, CELSR1, CELSR3, CEP152, CERS3, CFAP184, CFAP298, CFAP97D1, CGREF1, CHAD, CHCHD2, CHCHD6, CHD5, CHI3L2, CHMP6, CHRM1, CHRNA2, CHRNA4, CHRNA6, CHRNB4, CHST9, CHURC1, CITED4, CLDN5, CLDN6, CLEC17A, CLEC2L, CLEC4E, CLNS1A, CLXN, CLYBL, CMKLR1, CNGA2, CNIH2, CNOT4, CNTN2, COL11A2, COL26A1, COMMD5, COQ8B, CPED1, CPNE2, CPTP, CRACDL, CRADD, CRB1, CRB2, CREB3L2, CREB3L3, CREB3L4, CRHR1, CRIP2, CRMP1, CRP, CRTAP, CSF1, CSF2RB, CSGALNACT1, CSKMT, CSNK1D, CSNK1E, CSPG4, CST9, CTNS, CTSH, CWC15, CX3CL1, CXCL10, CXCR1, CYP11B2, CYP27B1, CYP2W1, CYP3A5, CYP46A1, CYP4F22, CYREN, DACT2, DACT3, DAGLA, DAGLB, DAZAP2, DBH, DCTN3, DDC, DDX1, DEDD, DEDD2, DENND10, DENND2A, DERL2, DERL3, DGKZ, DGLUCY, DIO1, DIPK2B, DIRAS1, DISC1, DLEU7, DLX4, DMTN, DMXL1, DNAAF11, DNAAF19, DNAAF8, DNAJB5, DNAJC14, DOK7, DPM2, DPYSL4, DPYSL5, DRC8, DRG1, DUOX1, DUOX2, DUSP7, DYNLRB1, EBF4, EHMT1, EIF2B1, EIF2B2, EIF3B, ELL, ELMO2, ELMOD3, EMID1, EMX1, ENGASE, ENPP4, ENPP6, ENTPD5, ENTPD8, ENTREP2, EPB41L3, EPCAM, EPHA6, EPHX4, EPN2, EPOR, EPPIN, EPS15L1, ERBB3, ERCC4, ERMN, ESPNL, ESRRA, EXOC6B, EXOC7, F7, F8A2, FAAH, FADS1, FAM151A, FAM163B, FAM167A, FAM20B, FAM219A, FAM78A, FAM81A, FAM86B1, FATE1, FBXL17, FBXO36, FBXW9, FCAMR, FCAR, FCGR2A, FCGR2C, FES, FFAR4, FKBP4, FKBP6, FLT4, FLYWCH2, FMC1-LUC7L2, FMNL3, FNBP1L, FNDC5, FPGT-TNNI3K, FUT6, FXYD2, FXYD6, FZD2, GABBR2, GABRP, GALNT7, GARIN6, GATA2, GBA2, GBX2, GCH1, GDAP1L1, GGACT, GGT7, GGTLC2, GIMAP8, GIT2, GJA4, GJB3, GJD3, GLI4, GNA11, GNG7, GNPNAT1, GOLGA8M, GORASP1, GPATCH2L, GPC5, GPR132, GPR151, GPR156, GPR37L1, GPR55, GPR61, GPR88, GPS1, GPSM1, GPX1, GRAMD4, GRAP, GRAPL, GRB2, GRHPR, GRIA1, GRK1, GRK5, GRK6, GRM2, GRTP1, GSC2, GSTM5, GSX1, GTSF1, GUCA2B, HAPLN3, HARS1, HBEGF, HCAR2, HCAR3, HCLS1, HELZ2, HEMK1, HEMK2, HEPACAM, HGF, HHLA1, HIC1, HIGD1A, HIVEP3, HLA-DRA, HLA-DRB5, HM13, HMGA1, HOXB1, HOXB3, HOXC10, HOXD1, HOXD12, HP, HPCA, HRH2, HRH3, HS3ST5, HSD11B1L, HSPA12A, HSPB6, HSPB8, HTR3E, HTR4, HTR6, ICAM4, IDH3A, IDH3B, IER3IP1, IFITM10, IGLON5, IGSF23, IL12B, IL1R1, IL5RA, INAFM1, INAVA, INHBC, INPP5K, IQSEC2, IRAK3, IRF4, IRX6, ISG20, ISOC1, ISX, ISYNA1, ITIH4, JAM2, JPH2, KARS1, KAZALD1, KCNAB2, KCNC1, KCNC4, KCND1, KCNE5, KCNG4, KCNH4, KCNJ15, KCNK3, KCNK9, KCNQ1, KCNQ2, KEL, KIAA1549L, KIAA1755, KIF19, KISS1, KL, KLF1, KPNA6, KRT32, KRT38, KRT85, KRT9, KRTAP10-1, KRTAP4-7, KRTAP5-7, KTI12, KY, LAMC3, LAS1L, LCE2B, LCE2D, LDLRAD1, LEF1, LEMD1, LEP, LGALS3BP, LGALS9, LGALS9B, LGALS9C, LHFPL4, LIN28A, LIPT2, LLGL2, LMOD2, LMTK1, LMX1B, LOC102724197, LOXL2, LPAR5, LRFN3, LRRC15, LRRC46, LRRC4B, LRRC4C, LRRC56, LRRC75A, LY6D, LY6E, LYPD5, LZTS2, MAD1L1, MAK, MALL, MANEAL, MAP2K5, MAP3K19, MAP3K3, MAP6, MAPDA, MAPK10, MAPK13, MAPK8IP3, MAPKAPK3, MAPRE3, MARCHF4, MARK2, MASP1, MATN4, MBD2, MBLAC1, MCCC2, MCEE, MCF2L, MCM3AP, MCRS1, MDH2, MED15, MED24, MEF2B, MEIS3, MEOX2, MEX3B, MGST1, MIF4GD, MLANA, MMP2, MOB3A, MOBP, MOGAT3, MPEG1, MPP1, MRAS, MRPL4, MRPL49, MRPS18A, MS4A8, MSR1, MTG2, MTNAP1, MTOR, MUC12, MYADML2, MYBBP1A, MYBPH, MYH15, MYL10, MYO1H, MYOM3, MYRF, MYRFL, NANOS1, NAT14, NAV2, NBL1, NCAPH2, NCBP2, NDE1, NDOR1, NDST2, NDST4, NDUFA10, NDUFAB1, NDUFAF3, NECAB2, NECAB3, NEURL1, NFRKB, NGB, NHEJ1, NIPA2, NISCH, NKX6-2, NLE1, NMRAL1, NOD1, NOD2, NOL12, NOL4L, NPAS1, NPW, NRN1, NSD1, NSD2, NT5M, NTMT1, NTNG2, NTRK2, NUDT16L1, NUTM2A, NUTM2B, NUTM2E, NUTM2G, NXPE4, NXPH3, OASL, OCEL1, ODAD1, OGA, OR2AT4, OR2D2, OR5B12, OR7D2, OSBPL7, OSCAR, OSGEPL1, OSM, OTOF, OTUB2, OTUD5, OTUD7A, OTX2, OXLD1, P2RX5, P2RX6, P2RX7, PACC1, PACS2, PAK6, PALD1, PALM, PANK4, PANX2, PASD1, PAX1, PCARE, PCBP4, PCSK7, PDAP1, PDE1B, PDE6A, PDGFRB, PDXK, PDZD4, PDZK1IP1, PEAK3, PEG10, PELI3, PER2, PFDN5, PFN2, PGAP4, PGAP6, PGBD5, PGD, PHACTR4, PHC2, PHF12, PHF21B, PHPT1, PHYHD1, PI4K2A, PI4KB, PIEZO2, PIGG, PIH1D1, PIRT, PITX3, PIWIL1, PKD1L2, PLA2G2F, PLA2G4C, PLA2G5, PLA2G7, PLCB2, PLCD4, PLD4, PLEKHS1, PLOD1, PLPP7, PLXNA1, PLXNA4, PMP2, PNMT, POC1A, POLD4, POLR2J3, POM121L2, POMGNT1, POP4, POTEI, PPARD, PPARGC1B, PPCDC, PPFIA3, PPIL6, PPM1F, PPME1, PPP1R27, PPP4R1, PPP5C, PRC1, PRCD, PRELID2, PRELP, PRKD2, PRMT8, PRND, PROP1, PRR20A, PRR20B, PRR20C, PRR20D, PRR20E, PRR23D1, PRR23D2, PRR9, PSENEN, PSG1, PSG5, PSMB11, PSME3IP1, PSMF1, PSMG4, PSORS1C2, PTAFR, PTCH2, PTGDR2, PTGIS, PTK7, PTPN20, PTPN7, PTPRM, PTPRO, PYHIN1, QDPR, QSOX1, QTRT2, RAB10, RAB31, RAB37, RAD51B, RADIL, RAET1E, RALY, RAPGEF5, RASAL1, RASL12, RBFOX3, RBM33, RECQL5, REM2, REXO1, RFX1, RGMA, RGPD2, RGS11, RGS12, RHBDL3, RHNO1, RHO, RIPK1, RMDN3, RNASE9, RNF10, RNF135, RNF17, RNF181, RNF208, RNF212, RNF212B, RNF222, RNF223, RPH3AL, RPL14, RPL28, RPP25L, RPS16, RPS17, RPS19BP1, RPS6KA1, RS1, RSPH9, RTN2, RUBCNL, RUNDC3A, S100A1, S100A7A, S100B, S100P, S1PR4, SAMD7, SARDH, SARS2, SASH3, SATB2, SCAMP2, SCARA5, SCARB1, SCN1B, SCN8A, SCRT2, SCUBE1, SCYL3, SDR42E1, SEC16A, SELP, SELPLG, SEMA7A, SEPTIN12, SEPTIN6, SERPINA5, SERPINE1, SEZ6, SF1, SF3A3, SFRP5, SGK1, SGK2, SGSM2, SGTA, SHISA4, SHROOM3, SIM2, SIPA1, SIRPB2, SLAMF1, SLC12A7, SLC17A3, SLC17A4, SLC1A7, SLC22A11, SLC22A12, SLC25A47, SLC25A48, SLC28A1, SLC2A5, SLC34A2, SLC35A5, SLC35D2, SLC38A11, SLC39A11, SLC39A3, SLC44A1, SLC45A4, SLC52A1, SLC66A1, SLC6A11, SLC6A3, SLC8A2, SLC8B1, SLC9A8, SLC9B2, SLCO1A2, SLX9, SMCO3, SMG5, SMIM11, SMIM2, SMR3B, SMUG1, SNF8, SNX33, SOHLH1, SORCS1, SOST, SOWAHD, SOX10, SP1, SP140L, SP2, SP5, SP7, SPATA2, SPATA31H1, SPEM2, SPINT4, SPMIP5, SPMIP8, SPNS1, SPNS2, SPOCK2, SPOUT1, SPRR2F, SPTBN1, SRC, SSH1, SSR1, SSR2, SSTR2, SSX3, ST3GAL6, ST6GALNAC6, ST7, STAC3, STK11IP, STK4, STMN4, STPG1, STRADB, SUSD3, SV2A, SYCN, SYDE1, SYNDIG1L, SYNGAP1, SYNGR1, SYNGR3, SYP, SYT12, SYT3, SYT9, TAB1, TAF5, TAF5L, TAOK1, TAPBP, TARS2, TAT, TBATA, TBC1D10B, TBC1D10C, TBC1D13, TBC1D2, TBX6, TCEAL4, TCF21, TCF3, TDP1, TDRD10, TEX264, TFR2, TGOLN2, THNSL2, TIMM17A, TIPE2, TK2, TLCD3B, TLE5, TLL2, TM2D3, TM4SF18, TMBIM6, TMED1, TMEM138, TMEM14B, TMEM150A, TMEM179, TMEM184A, TMEM222, TMEM229B, TMEM250, TMEM255B, TMEM273, TMEM37, TMEM59L, TMEM63A, TMEM79, TMEM86A, TMEM9, TMEM92, TMIGD3, TMPRSS11D, TMPRSS6, TMTC2, TNFRSF1B, TOR4A, TPBGL, TPD52L3, TRAF4, TRAF7, TRAPPC14, TRAPPC2L, TRARG1, TRH, TRIM11, TRIM22, TRIM40, TRIM41, TRIM47, TRIM62, TRIM9, TRPM2, TRPM6, TRPS1, TRPV2, TSPAN11, TSPAN16, TSPOAP1, TTC14, TTC33, TTC7A, TTK, TTLL2, TTLL3, TTLL9, TUBA3D, TUBGCP2, TUBGCP6, TUFM, TUSC2, TXLNB, TYK2, UBAC2, UBALD1, UBE2G2, UBE2R2, UBL4B, UBL7, UBQLNL, UBR4, UCMA, UNC13A, UNC13D, UNC5C, UNC5CL, UNC93B1, UQCRB, USPL1, VAMP2, VAX1, VEPH1, VGLL3, VILL, VIPR2, VNN2, VPS26A, VPS33B, VPS45, VPS53, VSIG4, VSIR, VSTM4, VSX2, VTI1A, VTI1B, WDR88, WFDC6, WNT10B, WSCD1, WWOX, WWP1, YPEL3, YPEL4, ZBP1, ZBTB46, ZC3H7B, ZC4H2, ZDHHC7, ZFP41, ZFYVE1, ZFYVE26, ZFYVE27, ZIM2, ZMAT2, ZNF132, ZNF169, ZNF227, ZNF23, ZNF286A, ZNF318, ZNF33A, ZNF33B, ZNF416, ZNF446, ZNF469, ZNF517, ZNF530, ZNF544, ZNF559, ZNF646, ZNF649, ZNF654, ZNF655, ZNF675, ZNF707, ZNF862, ZNFX1, ZPBP2, ZPLD1, ZSCAN1, ZSWIM1
